Gene lists read by software from the paper's tables and supplementary files (Rummagene). Names were converted to human gene symbols, whatever the organism studied; row order is not kept.

Genes (1855): LLGL1, IFNAR2, DSEL, TUBGCP5, PSMB2, VANGL1, FBXO40, ZNF770, HTR3B, ZDHHC20, PPM1B, GNG4, DCP2, ELK4, ATP6V1C1, PSG5, FEZ1, USF3, PPARGC1B, RGR, CRCP, LUZP2, CXCL14, MRPL19, TMEM120B, SH3BP2, DNAJC21, IL12RB2, TNFRSF10A, KIAA1549, MSRB3, SDS, FBXL4, FARP2, MAP4, MYO6, CCDC50, CLCC1, CCDC120, UBXN7, TAF8, NUMBL, LRTOMT, MSH3, UNKL, CASP6, OSBPL2, IRF4, PLCD3, VGLL3, ABCC1, MIGA1, USP13, ASB13, TEAD1, DAPP1, USP45, APPL1, GDNF, THAP6, CHM, VGLL4, VAPA, IYD, NFAT5, PIGX, MIGA2, ZNF490, STAT3, SEC22B, PDP2, RABGAP1L, SMAP1, ZW10, SSH1, ADAM33, ARSD, EIF2AK4, DENND1A, RAD51D, CELF5, KIAA0825, PUS10, OCLN, ARK2N, LSG1, UNC13A, MCM8, F11R, RIC8B, CREBRF, QPCTL, MYADM, TRIM5, FAHD1, NIPSNAP2, ZNF114, RHPN1, SCAF11, ING5, RBL2, PIK3C2B, RASSF2, TMEM245, TRPM3, MYPN, PRELID2, SLC2A11, VEZF1, GNA12, SNX29, CSNK1G1, MRNIP, FBXL22, ZNF277, CGAS, ATCAY, AFF3, SPRED1, LATS1, ABCB5, MRTFB, CEP57L1, CADM2, CARD8, KCNIP3, NDUFS2, PIN4, SHISA9, SPN, SFMBT2, RIOK3, IRAK3, AHI1, NGEF, TPM4, PARVA, PDHA1, GPR155, ZFP90, YES1, NBPF3, CENPK, ADCY1, RNF144B, GTPBP10, ZMYND11, ZBTB34, PBLD, RHBDL2, VPS33A, C2orf72, SUGCT, SYNCRIP, MYOZ3, GSTCD, ZNF347, AHR, WAC, TMEM87A, ZNF829, CD82, TSR1, VAMP4, POU2F3, SPG11, KANK2, TMC5, SMIM14, HDAC8, FBXO9, ELOVL7, UBE2W, SYT15, PLIN3, OPTN, MYO1F, BMAL2, PTK6, POLR1B, IRX2, SLC4A8, SNAP23, PSKH1, MPPE1, DHTKD1, COQ10B, ZNF528, POU6F1, STX6, GJC1, ECT2L, GPM6A, SUSD5, SLC35E2B, P2RX7, PKNOX1, ZFP64, ZDBF2, JAM3, RBBP5, LRP11, KIN, REL, EMP2, ZNF665, PCM1, ZNF253, PDZD7, LIMK2, GTF2F1, ADCY2, NFKBIZ, INIP, WWTR1, ZNF620, RELL1, CASP8AP2, GDE1, INPP5B, CXorf38, INKA2, DISC1, THEM6, IFT38, ZNF100, CHEK1, IMPA1, SLC25A4, DIXDC1, PADI2, SIK2, NDUFA10, PDXK, GPR12, KATNAL1, TNRC6B, MIMS1, MRPS25, ECE1, KIF3B, ZNF71, PRKCI, SIX4, ASAP1, NAGPA, EPB41L3, MYO3B, SV2B, ZNF865, SLC13A1, TMEM268, TP53I11, GSDMA, RAD23B, TOR1B, ACOT13, MRPS27, KRT77, POLR2D, HRH4, HLA-DRB5, CCSER2, PRKD3, SPPL3, PHC3, SEPSECS, MAPK1, PAX8, COPA, CSAD, NDUFV3, JAZF1, CD74, IBA57, GTF2IRD2, FLVCR1, TMEM237, IL23R, MINDY2, ARF3, ITFG2, FHDC1, SLC31A1, MAP3K13, PLEKHJ1, GART, IRF1, PCDHB16, RPL13, CALB1, SVOP, CCPG1, ENAH, MCC, THUMPD3, DPY19L4, PUM2, RNFT2, VDR, ACVRL1, ENTPD1, POLK, MAP4K4, RHPN2, SLC38A1, SLC25A23, SORT1, ZNF345, FAM219B, DCLRE1B, BDP1, TRMT9B, OR51E2, MCTS1, RHOBTB3, TIPE3, ABCC3, TSPAN9, MET, UVRAG, UBE2G2, SIN3A, C1orf56, CLCN5, ADGRE2, LMNB1, BCAS1, CHST6, IL4R, RAB3IP, STX3, PRIM2, CREBZF, HMBOX1, BTBD1, TDRD1, ZNF813, PNPO, RWDD2B, SDC3, PDE4C, ATP8A1, TNIP3, TKFC, PECR, CHST12, TMPRSS3, HPSE, CYP2B6, MCF2L2, FBXL2, LY9, COX10, ODR4, OXSR1, MRPS10, ARPIN-AP3S2, FZD6, CRISPLD2, RNF38, POLR1E, NSRP1, KANK4, CTSC, EIF3M, SMU1, TBC1D24, ZNF394, TFAM, GON4L, EFHC1, NEDD4L, ZNF454, FADS6, UPB1, SLC47A1, MFAP5, SKI, ANKS1B, GFPT1, SLC35B1, PM20D2, CDC27, FXN, GATC, SLC36A1, SYNGR1, LAMP3, TMEM248, DEPDC4, RNF4, TRMT2B, NEDD9, SLC24A4, SELENOP, BLOC1S4, PCDHA9, STS, RNF14, TNFRSF11A, ICMT, PLEKHA1, ANKLE1, CCDC152, RGS5, MRO, LYPLA1, RHOA, STRBP, DENND5B, CYP4V2, GSR, LILRA6, ICE2, POFUT1, RHOJ, SERPINE1, MARVELD3, BTBD8, TM7SF3, ZNF90, TBC1D20, CASS4, GBP6, MGLL, RAB11FIP4, CIPC, AAGAB, TMEM50B, VXN, PRKX, SGSM1, PPP1R9A, ARAP2, TCAIM, DPYSL5, AK3, CFAP69, TBL1XR1, PPFIA4, ALG9, LAPTM4B, HPS1, MARVELD2, TNFRSF9, ALOX15, GALM, MPPED2, SIK3, SLC35E3, ASXL1, IFRD1, IL10RB, PIP4K2A, ITGA2, WNT3, UBR2, ATP1B1, GPM6B, CDC5L, XYLB, GPR37L1, CTNS, SLC12A8, STEAP2, ZNF527, DPY19L3, MMAB, MCCC2, LMNTD1, CIROZ, MON2, GNPNAT1, CRTC1, ERCC1, TSNAX, ZNF562, SLC35E4, VPS41, DUSP18, ZKSCAN3, MLEC, MAU2, PTGR2, BMPR1B, URM1, LHFPL4, MCPH1, DOP1B, EHD2, DZIP1, MDM4, PRRT3, ME2, SMG9, FKBP5, POU2AF1, TNS4, ZNF765, PPFIBP1, FOXP4, NOL4L, PGAM5, KLHL42, DBT, ADORA2B, TUBGCP4, CYP51A1, VPS13C, FAM13C, MAB21L2, CPM, RFT1, KRABD4, MGRN1, CAMKMT, SURF4, AGMAT, C2CD2, RNF212, UTP20, EIF4E3, GPLD1, JAM2, PNMA8A, DDX46, SPAG9, CFAP74, SNAP25, VSTM4, TCF25, SLC24A1, GNAL, AKIP1, MORC4, TFDP2, TTL, STIL, ADAMTS2, APBB2, SAP30BP, CRLS1, MXRA7, NLGN2, TRPM7, AKR1D1, IKZF3, THNSL1, HIP1, KLHL3, GTF2H5, CDK19, NLRP12, KLHL5, ORC1, IFT81, PVR, HIVEP1, PHACTR4, GOLGA6C, ACBD5, PDE7A, SCIN, FGD2, SGCD, ZC3H12D, DNM1L, EVI5, SNTB2, PGPEP1, LGSN, ZNF578, SOX4, UBOX5, ULK2, SLC16A12, AIFM2, PHIP, TNFRSF10D, COL16A1, MGAT4A, CYB561, GPALPP1, SASH1, ERO1A, HS3ST3A1, ODF2L, IL6R, SLC30A7, IRAK2, CRYZL1, SPTLC1, ATP6V0D2, ZBTB40, SLC24A2, MBNL1, VPS53, TNFSF9, SCD5, CCM2, OTULINL, CARF, MAN1A1, CAPRIN2, DNAH12, LIX1L, CYB5D1, PLIN5, PAPOLG, HEATR3, SLC9A7, ACVR2B, DIPK2B, TRDMT1, PRR11, OLFML2A, WDR41, PNPT1, NIBAN1, NT5DC1, CALN1, PTPRJ, RNLS, ZNF621, HAUS3, SLC11A2, CAMK1D, ZNF148, MTPAP, NLK, GFAP, MYOM3, DAPK2, ZNF273, PFKFB2, MATR3, SLC25A53, SHROOM1, TRIM16, GABRA1, ST8SIA1, LONRF2, SNX31, CORO2A, TRAPPC10, REEP3, BCAS4, DES, SHROOM4, ATP11B, RORA, IFT54, SMC5, LNPK, SYNRG, MCRIP1, ZNF44, MICAL3, ZCCHC2, MDFIC, MROH1, SLC15A2, AK1, REPS2, EXOSC10, RNF125, TGM2, BMPR2, TSEN2, SLC7A2, KSR1, LYPD1, GAS7, TMEM169, FKBP9, PRXL2A, ELP3, ARHGEF26, UPK3BL1, CDKAL1, DEGS1, ZNF793, DUSP10, DGKA, XPR1, RASGRF2, SPATA6, ZNF83, UST, NECTIN1, TXNDC11, XIAP, AICDA, ZNF619, EOGT, UQCR11, STK4, CEP68, SLC17A5, NSD2, KNL1, NOL9, STX16, RNF141, ATM, EGR3, XRRA1, HSDL1, TLK2, ACER3, ZNF440, ISY1, RBM43, NDUFS1, SYT2, BIVM, NHEJ1, CLDN11, GUF1, SYT11, STX1B, PSMG2, SHCBP1, ANKHD1, KLHL27, ARMH3, RAB33B, ZBTB46, ZNF519, GOLM1, ANKRD45, PYCR3, PAQR3, RAB14, SLC35E1, ACTA1, GTF2H2, DCX, TXNRD1, LANCL1, LARS1, GSTM3, CDH22, ACP7, TMOD2, ZFR2, ZMYM5, ABHD18, DENND4C, RNF11, ZNF445, FRMD3, MELTF, IL17RD, LIN54, EIF4E, IREB2, PRICKLE2, ORC6, HSDL2, TP73, STRIP2, GOLM2, C7, TRAF6, ZNF530, WDR31, PTGES3, SCAI, EXOC3L2, PTGIS, INPP4A, CNRIP1, NUCKS1, KLRG1, RBM4, LILRA5, LURAP1, LILRB3, BDH1, NXN, ZNF275, ARHGAP26, CFD, LAMP2, HYCC1, CASC3, THEM4, RABL6, ZNF814, FAN1, NDUFA11, MTMR7, GPC6, TMEM44, SANBR, BRCA1, ANO7, OTUD7B, DNA2, PRLR, CORO1C, ACTL6A, METTL16, FZD3, CTU2, TMEM156, MYO1C, ABHD5, ABCA9, PLEKHB2, IQSEC2, RSL1D1, ADGRF1, PDLIM5, ABI2, VHL, ANAPC16, BICRA, SFR1, PDE8A, LONP2, LRRC57, SLCO3A1, RNF213, LPIN2, PHF20, VPS36, C20orf203, SLC12A6, ROCK2, LMTK2, GID4, MAGEA10, KLHL8, CASP8, MYO10, DST, TTLL7, CRPPA, FBXW2, ZNF257, SFXN5, DCC, NBEAL1, ZNHIT6, ZNF667, HOOK3, SEC22A, PNPLA5, NPTXR, EXD3, SFTPB, AGPS, LONRF1, HELZ, SEC24D, GMEB2, FYRD1, ESCO2, PDE6B, TANGO2, ZNF470, LRP4, CUBN, WFDC8, MAPKBP1, TMEM38A, SLC35D4, SGCB, AXL, BSN, MREG, IGFBP7, APOLD1, ZNF652, NDRG3, KCTD20, ANKMY2, DNAJC24, BPNT2, APOL2, ARSB, TMEM236, GCSAML, LRP2BP, IGF2BP1, UGGT2, ZHX3, CILK1, POPDC1, BLOC1S5, BRIP1, CYB5B, LNX2, KRI1, EGLN1, CSMD2, PTGFR, RAB11FIP1, CDHR3, MAP1LC3B, ZNF329, ZNF397, LDHA, CEP104, NBPF14, MACO1, RETREG3, ADAMTS4, POU2F1, NUDT9, CNNM2, HERC3, ABCC5, SFMBT1, CCDC170, TSPAN14, SLC35F2, CTBP2, GDAP2, ZYG11B, AQP6, DZANK1, SNX20, MTHFR, C6orf132, TASOR, HYCC2, ADIPOQ, BPHL, ZNF721, CFAP300, DUSP16, MLXIP, SGK3, TRPM6, SPATS2, DNAH3, GUCY1A1, GUCA1B, INPP1, RASAL1, TES, ALDH3A2, ICA1L, STAC2, IPO9, CDC73, ZFP42, B3GAT2, TTLL11, ZC3HAV1, PPP3CA, ERC1, COX16, APAF1, FAM120C, HIF3A, TRAF3IP2, TPM1, DIS3L, GALNT1, GADL1, ARHGAP11A, EHD4, RAPH1, ZNF276, TRIOBP, GTF2H2C, BRD3, NFAM1, BLOC1S2, PDE7B, SDK2, ASPA, YME1L1, SERBP1, MEGF8, TMEM164, TAS2R14, NSG2, SREK1, TRUB2, GNPTAB, DSTYK, FBXL3, POLR1A, GRSF1, RFC1, LYNX1, ARSL, COX17, CACNG8, FAM107B, TERF2, TXN2, USP47, EPHA10, LIMS1, ITGA10, XKR5, ALPK1, MYCT1, TRIM58, RIMS2, PMP22, KSR2, KREMEN1, MTIF3, DNAL1, AMACR, ZSWIM5, SNAPC1, ABL2, MTSS1, SERP1, SLC67A2, TAPT1, ZNF333, COA5, RSU1, MTCL2, C8orf34, SCN11A, TACC1, UGGT1, ADH4, ST7, MEGF9, ACOXL, PLCB4, MTMR12, ATOH8, CAV2, DAB2IP, HNMT, RNF103-CHMP3, CCDC144A, SIGLEC11, LRIG1, SLC37A1, DRAM1, ZNF708, LDB3, PTPA, PTPRT, UMPS, CLHC1, ERAP2, CFAP263, FGL2, SAMD8, RAB37, URB1, COG5, SCN9A, PRRG1, ZNF776, SSBP2, N4BP2, ZDHHC11, ZBTB42, NBPF15, GPR26, RFFL, ATP1A2, NT5C2, SLC5A5, C5orf24, HAVCR2, CLEC7A, GLG1, FXYD5, ARHGEF6, SEMA4B, WIPF3, TPMT, PRKAA2, ZNF557, DDX52, SERPINB9, ENTPD4, ADAMTS17, CLDN18, GMEB1, RASA1, GOLGA3, SRGAP1, TRIM66, SRD5A3, CEP126, CIC, YWHAG, TNFAIP1, C1orf21, KCNJ5, MRPL30, ANTXR2, ARFGEF3, SOX7, GNB5, CLDN19, GCOM1, ZNF346, ATP1B2, TMEM217, NCS1, TRIP11, CDON, SBSPON, RASA4, PPARD, RTF1, EML1, EXOC5, POLR2J3, LEP, EFCAB5, SRSF1, SYNPO2, ANKRD13B, UVSSA, ANKRD36, ATP5PB, KCNK5, DCTN5, CCDC186, OGA, CISD2, LIN28A, SERINC5, B3GNT3, ZNF709, RPH3AL, DHDDS, HSD17B13, SLC35A1, H2AZ2, NIPAL3, FKBP4, TTF2, JMJD8, PSEN1, C3orf70, ZNF568, FAM153A, PDSS2, CDC123, SCARB2, RP2, RBM17, PAPLN, AAK1, MCOLN2, TMEM67, CHRAC1, TSHZ2, SLITRK4, SLC25A15, NOX4, PACS2, ZNF500, ZNF670, SCAMP5, ATG10, LRP8, TMEM45B, EIF4B, ABR, PAQR8, MAVS, KCNE3, TLE3, HBP1, MBP, SOAT1, ZNF451, SPAST, ACACB, ARRDC5, LRPAP1, RNF115, RPP30, CYB5R3, CHN2, PATJ, ATP6V1A, HUNK, DRC8, CYTH1, RAB21, RIGI, ELAPOR1, BTN3A2, BCKDHB, MYCBPAP, MEX3A, TMTC1, NELL2, CA13, ASL, PNO1, GALNT15, HINT1, GPRC5B, DMC1, PIK3R1, SELENOT, HAUS2, AKT2, JRK, PIKFYVE, SELENON, ZNF791, RTCA, MROH8, SACK1G, LAYN, SFXN1, IFNAR1, AP1S3, RUFY2, EAF1, GATD1, XRN1, DTWD2, VLDLR, CYP27C1, ABCC9, MTCL3, ZNF841, MAGI1, ZBTB8A, FBXW8, EPS15, SMAD3, GLE1, SIPA1L3, SPATA21, RBL1, DSN1, DNAJC3, ZNF37A, ZNF697, SYNDIG1L, AGPAT3, FFAR4, BICDL1, KIAA0586, PDZD4, TAF9B, RMND1, RHOF, DPH5, SLC25A40, CD24, PRKCA, ANKH, CHD3, CHRNB4, ANKRD36B, SGTB, SH3PXD2A, AFG2A, EXD2, RBFOX1, ACSS3, MFN2, AP4S1, CDS2, CBFA2T2, LCOR, STKLD1, NUAK2, YY2, PRKAR2A, ANAPC10, NALCN, LY75, FNBP1L, TTC21B, KLF8, UBE2I, RIMS3, ATP6V0A2, LRRFIP1, NEXN, EIF2S1, APOC4, TAL1, ADAT1, SYTL4, SLC25A26, EMC3, ZNF845, NUFIP2, PACSIN2, ADARB1, FBXL20, ACTR2, USP31, SHC3, FGFR1, EIF4G3, MANSC1, LMX1B, XTBD1, CEP97, ADAM19, INPP5F, CASKIN1, ENPP6, MTMR9, HEATR5A, DCDC2, WDR5, IQCK, ERAP1, NPLOC4, UBE2N, KIF1B, CUL2, MTR, NSL1, VMA12, DEPDC1, DAGLB, TNKS, FECH, UBE3B, DIS3L2, MYORG, PDK1, TRAF5, FGD4, LDB1, CPPED1, GIN1, ZNF418, RUFY3, PLEKHH2, HCN4, YAF2, CASP10, NOTCH2, YKT6, ITIH5, METTL8, PEAK1, PLEKHG1, AP3B2, HERPUD2, CEP135, FBXO45, LRCH1, CMSS1, TCTA, PLCG1, UBXN2B, GLB1L, GLIS1, MKLN1, CEP44, IGFBP3, SNX27, ZNF250, P3H2, ZNF674, SCRN1, ENTPD7, PPM1K, MIER1, ACYP2, ZNF169, RPS24, CAMKK1, MEAK7, HDHD2, SLC35D1, TXLNG, BEND2, IDS, RNMT, EYA3, AP4E1, DEPDC5, STYK1, ZNF577, UBASH3B, TASL, CDH1, NEMF, MTRF1, NHLRC2, PNPLA8, EXOSC6, TOR1AIP1, TRIT1, PPP2R1B, SLC2A5, CCDC122, RBPMS, TUBD1, ALDH7A1, FNIP1, NDST3, INO80, SS18L1, ALDH8A1, ZFX, EPG5, TMEM182, CD99L2, PDE4A, ZNF492, SLC25A43, SDHAF4, NLN, S100PBP, STON1, XAF1, MYLK3, HSD17B12, MESD, PKD1, GIMAP1, NUBPL, PSTPIP2, CTC1, PCBD2, DESI1, TAOK1, IL13RA1, TGFBR2, ATP8B1, CEP41, TRIM65, BMP8A, IL1R1, HEATR1, TEP1, TNNI1, TRIM14, ABHD2, PACRGL, SAMHD1, ZNF280C, CLEC17A, RBM19, SLC1A2, EEF2K, FHAD1, CEACAM1, PIK3CD, HAUS7, EBPL, FZD2, ECHDC1, FOXK2, SLC7A14, ZNF763, PHACTR2, TOP3A, CHRNB1, FRMD8, GATAD2B, SPECC1, CHRNA5, STAM2, IL12RB1, MTAP, MAFF, CHID1, KRIT1, ITGAL, ZNF280D, TIMELESS, KIF13A, PEX5L, NOC3L, RABEP1, UBXN2A, BMI1, NBPF10, MACF1, SIRAL2, MAST4, LRATD1, PPP3R1, PLEKHM3, SLC66A1, ADCY3, MTHFD2, TMEM144, PDCD7, WDPCP, MCM9, RBM14, UBE2QL1, KCNJ3, ZNF74, PPP6R3, GTF2H3, MISO1, CAVIN1, RAD51B, ZNF639, FGD6, PTPRD, FAM114A1, ZNF587, VPS54, TUFT1, RAB3B, TMEM97, SLMAP, GCNT2, TRIM13, CERK, LYRM7, SCN4A, RIPOR2, C2orf15, PLEKHB1, KLHL6, WTAP, TRIP13, NF2, TBL2, LYRM2, PTPN3, PTPN14, CASP14, PLEKHA5, LRRC2, ELFN2, AKAP12, ZSWIM1, USP49, EMCN, HDLBP, GAL3ST4, TGIF2, ORC4, RNF180, TMEM130, PPP1R3E, TOX4, SINHCAF, DIPK1A, IGF1R, KPNA4, KIAA1671, AIPL1, GPAT4, MACC1, ZNF546, RPS6KA6, NDRG4, RNF216, C10orf95, NAPEPLD, GRK5, ILDR2, LY75-CD302, GRB2, POLI, CBL, ZNF431, USP48, ANKFY1, STYX, EML5, HM13, DNAJC28, TSLIG1, TP53, ZNF696, NAA16, ZNF7, NPTX1, TIGAR, HES2, SPTLC2, HOPX, ACSF3, FOXP2, DENND6A, RFX4, DCAF10, ZNF382, GNAI3, KIAA0232, ZDHHC9, CLN8, TMEM41B, RNF144A, BCAT1, TLCD4, INVS, TERF1, P2RY6, DOCK5, IMPDH1, CLIC4, CCDC30, ADCYAP1, MTDH, BTRC, GSK3B, MCFD2, WDR73, CD36, EIF5A2, ZC3H12C, NOS1, TENT2, B3GALT6, RALGAPA2, OAS3, XPNPEP3, NCMAP, PSPH, ADCYAP1R1, TMC7, JAK3, SCAMP4, TNFRSF1B, RCBTB1, SEC14L5, COX18, ATG7, PPM1D, CPT1A, CNTLN, CNOT8, CNOT4, BTF3L4, SYNPO, PHYHIPL, CISD3, GGA2, SUGP2, TBX19, PARD6G, DNAJC16, CCDC14, STUM, RILPL1, SERAC1, CACUL1, PDE11A, G2E3, ZNF786, DCTN6, NOS3, BEST1, TRIM59, TAF1B, ZNF285, STEEP1, RBM25, AP2B1, KIF3A, STX12, USP34, CDC42SE1, ZKSCAN5, PAFAH1B2, FOXK1, TTC39C, CCDC125, PEX10, SPATS2L, WNT7B, KIAA1755, ITGAX, PMS1, CLMN, SYT13, TMPO, IL17RA, EFR3B, NT5DC3, PLEKHF2, ALDH1L1, ZNF480, MBD2, PEX13, POMK, ZNF207, JOSD1, SPRED2, KLB, GANC, CXCL13, CLCN6, FHL1, TXNL4B, CD58, HTR2C, RABGAP1, VPS26C, NBPF9, C5orf22, FCRL5, ZNF331, ADAM22, FLYWCH1, IGSF9B, SERF1A, DENND2C, RBM33, PPP1R13L, ZNF681, PRRC2B, CD84, CRKL, ACTB, MYO5A, ZEB2, ZNF292, LAIR1, PAICS, LIN52, ZNF704, USP33, RHOBTB1, ZNF677, RAB27A, OPA3, ZNF780B, GPR65, ZNF33A, LILRB1, PPA1, PRTG, ZDHHC15, HACE1, BMP7, HIC2, ILDR1, S1PR3, GLDN, DDHD1, PHKB, TMEM135, STEAP4, ALS2, ZNF678, QPRT, VSIG1, MAST3, L3MBTL2, EXOG, TBC1D32, RRAGD, SPHKAP, PPHLN1, LPP, NECAB1, NCLN, PLEKHA2, SPIDR, ATP2A2, IMMT, TMEM14B, SGK1, CABP4, GNPTG, SLC5A3, STAT5B, VPS37A, BHMT2, COG7, GRIPAP1, PAK2, MORN3, GPX8, ATP7A, ETS2, EPCIP, OARD1, BCAP29, EEIG2, MB21D2, GNE, PAM, AVEN, C21orf58, STK10, GRK3, RUNX2, CLMP, SKAP2, CCBE1, SLC16A4, PAIP2B, NAIP, SNRPD3, EPB41L4A, PEX26, OLFML1, UHRF2, RAP1GAP2, PGAP1, HS1BP3, HOGA1, SLC30A4, RBM41, FUS, VPS13B, TRPV1, TMOD3, FTO, CALU, ARHGAP18, CEP43, SMAD9, AARSD1, CNBP, PAQR5, PHLPP2, PPP1R12B, SMAD4, TUT4, CALCOCO2, MSR1, AMIGO3, UACA, G6PC1, PRKAA1, KLK10, BAZ1B, SSTR2, ZNF529, TRIM72, BTN3A1, LRG1, MLH3, APOOL, CTH, CNTNAP2, GCLC, CCDC142, DGKE, SNAP29, SMAD2, PDK3, NBPF20, REEP5, FBXL18, COA8
Column: 42003_2018_237_MOESM4_ESM.xlsx-Gene_List-A2ML1
Caption: in genes with Alu repeats and dsRNA editing of transcripts (Supplementary Data 1, 2, **3**)  Supplementary Data 3

Genes (294): ENTPD1, SCN9A, MSRB3, MAB21L2, EMP2, TEAD1, GNAL, NF2, EGLN1, TRAF3IP2, SFTPB, ADIPOQ, ATP1A2, ARSL, HPS1, KLHL3, TBC1D24, SNAP25, PIKFYVE, SLC25A4, KRIT1, RNF213, CHRNB1, SLC11A2, AIPL1, KANK2, CHST6, VMA12, CDC73, FLVCR1, CNNM2, VDR, LYRM7, BPNT2, IFT54, APPL1, LRTOMT, VANGL1, BRIP1, AKR1D1, FHL1, RNF125, FTO, CD36, ESCO2, OPA3, DEPDC5, TMPRSS3, KIAA0586, ALG9, TGFBR2, SEPSECS, PHKB, VHL, UPB1, G6PC1, IQSEC2, CHM, SLC25A26, IDS, NOTCH2, PNPO, DGKE, PKD1, VPS13C, LMX1B, KCNE3, NALCN, CRPPA, GNAI3, ABHD5, MFAP5, TP53, ARHGAP26, ORC6, JAK3, ABCC9, SMAD9, ATP8B1, DHDDS, TBX19, SPRED1, PEX13, KIF1B, NDUFS1, CTSC, DSTYK, STIL, OCLN, SPTLC1, GNPTAB, CASP10, CLDN19, EIF2AK4, ALDH7A1, SRGAP1, IRF1, PRICKLE2, AMACR, PMP22, CLCN5, DCX, DIS3L2, SPTLC2, HCN4, ACTA1, TAPT1, HYCC1, TMPO, PAX8, FBXL4, CFD, DNM1L, SGCB, RGR, ANKH, VPS37A, CPT1A, IL17RD, MLH3, BEST1, PLCB4, ZDHHC9, AICDA, CABP4, NUBPL, CCM2, STX1B, TTC21B, PIK3R1, GFPT1, CTNS, SH3BP2, SEC24D, XPR1, FZD6, RASA1, NHEJ1, SLC17A5, MEGF8, MCFD2, ATP2A2, MET, RNF216, NDUFS2, SMAD3, STAT5B, TRIOBP, SGCD, SHROOM4, VPS13B, PNPT1, DES, CTH, RAB33B, YME1L1, ECE1, GLE1, B3GALT6, LEP, SAMHD1, SPAST, SYT2, ORC4, ATP7A, SLC24A4, TMEM67, MFN2, TNFRSF11A, SCARB2, VPS53, UMPS, COPA, GCLC, AHI1, RP2, EML1, FGFR1, PGAP1, PDHA1, DCDC2, SLC25A15, KCNJ5, MYO6, GUCA1B, POLR1A, SERAC1, IL12RB1, LARS1, NEXN, DBT, ZBTB42, HINT1, FAN1, CYP4V2, ILDR1, MTHFR, SLC5A5, BCKDHB, STAT3, IMPDH1, CASP8, PEX26, SMAD4, LPIN2, MBNL1, ORC1, ACVRL1, CILK1, ASL, CDH1, PIK3CD, CYB5R3, ACVR2B, PEX10, BMPR2, CUBN, DNAL1, STS, GFAP, ATCAY, GDNF, CLN8, HNMT, AP1S3, FOXP2, AFG2A, AK1, EFHC1, MCM8, ALDH3A2, MCCC2, RAB27A, PRLR, HOGA1, SKI, CCBE1, C7, AGPS, RIGI, LRP4, ASPA, UBE3B, PDK3, LDB3, ACTB, HDAC8, GCNT2, FUS, GNPTG, PSEN1, GTF2H5, DNA2, ARSB, PDE6B, TPM1, DHTKD1, RUNX2, INVS, HACE1, TRPM6, FXN, CBL, COX10, MTPAP, LDHA, MATR3, MTR, BMPR1B, ZEB2, OPTN, ANTXR2, FECH, XPNPEP3, PSPH, ATM, JAM3, SCN11A, IYD, RFT1, PDSS2, RMND1, MMAB, AKT2, GABRA1, SCN4A, GNE, BRCA1, CDON, TBL1XR1, FGD4, MYPN, IGF1R, LAMP2
Column: 42003_2018_237_MOESM4_ESM.xlsx-DiseaseGenes-ID
Caption: in genes with Alu repeats and dsRNA editing of transcripts (Supplementary Data 1, 2, **3**)  Supplementary Data 3

Paper: PMC6323056
